Source: Rummagene, which extracts columns of genes from supplementary tables. Genes are given as human symbols even where the study used another organism, and not in the table's order.

Genes (145): ADAM10, ADAM11, ADAM12, ADAM19, ADAM21, ADAM22, ADAM23, ADAM8, ADAMTS10, ADAMTS18, ADAMTS2, ADAMTS20, ADAMTS4, ADAMTS5, ADGB, AEBP1, ANPEP, ATG4A, BACE1, C1R, C1S, CAPN12, CAPN15, CAPN2, CAPNS1, CASP1, CASP5, CBL, CBLB, CD46, CELA1, CFD, CMA1, CNDP2, CNTNAP5, COPS5, CPA3, CPA4, CPD, CPQ, CPXM1, CPZ, CTSA, CTSB, CTSD, CTSF, CTSH, CTSK, CTSL, CTSO, CTSS, CTSV, CTSZ, CYLD, DPEP1, DPEP2, DPP6, DPP8, DPP9, F12, F7, FAP, GGT5, HTRA1, HTRA3, KLK7, KY, LGMN, LNPEP, LONP2, LVRN, MASP2, MINDY2, MMP12, MMP13, MMP14, MMP16, MMP17, MMP19, MMP2, MMP23B, MMP24, MMP3, MMP9, MYRF, MYSM1, OTUD7B, PAMR1, PAPPA2, PARK7, PCOLCE, PCSK1, PCSK5, PEPD, PHEX, PLAU, PMPCB, PREPL, PRSS16, PRSS35, PRSS57, PSMA5, PSMA6, PSMA7, PSMB1, PSMB10, PSMB2, PSMB4, PSMB5, PSMB6, PSMB7, PSMB8, PSMD8, RBP3, RELN, REN, SCPEP1, SCRN1, SENP7, ST14, TASP1, TBL1Y, TINAGL1, TMPRSS13, TNFAIP3, TRABD2B, TRHDE, UCHL1, UQCRC2, USP1, USP13, USP15, USP24, USP29, USP34, USP36, USP42, USP45, USP46, USP48, USP49, USP50, USP8, USP9X, VCPIP1
Column: 13578_2021_642_MOESM1_ESM.docx-2-Human_homolog
Caption: the metabolic profiles of blood from ob/ob and wild type lean male mice at **1**  Additional file 1: Figure S1. Body weight of ob/ob and wild type C57BL/6 mice from week 6 to week 14. WT: Wild type. ****p < 0.0001. Figure S2. Quantifications of the common biomarkers of the blood from ob/ob mice and wild type mice. The original and normalized value of the 25 biomarkers showing in Fig. 1C are significantly (p < 0.05) decreased in ob/ob mice blood compared to wild type mice blood. WT: Wild type. Figure S3. Quantifications of the common biomarkers from extracted lepb mutant zebrafish larvae and wild type siblings. Quantifications of the common 19 biomarkers in Fig. 2C that are significantly changed in lepb mutant zebrafish larvae versus wild type. WT: Wild type. *p < 0.05, **p < 0.01, ***p < 0.0001. Figure S4. A Volcano plot of published transcriptomes of mice liver. A Volcano plot showing a graphical representation of the significance (p < 0.05) in ob/ob mice liver compared to C57BL/6 mice liver. The transcripts with fold change over 1.5 are highlighted in blue. Thirty-six significant genes in mice liver out of the fold change in X axis were excluded to make the graph look well. Figure S5. Validation of gene mRNA expression level from RNAseq data in Zebrafish larvae using qPCR. (A) Gene lo018181.1, ensembl code ENSDARG00000113971. (B) Gene si:dkey-14d8.5, ensembl code ENSDARG00000045835. (C) Gene amy2al2, ensembl code, ENSDARG00000009443. *p < 0.05, **p < 0.01. Table S1. Ratio of metabolite quantities in blood of ob/ob mice compared to the control group. The levels of 30 metabolites are significantly decreased in the ob/ob mice compared to the wild type C57BL/6 mice. Table S2. Overview of assigned lipid signals in Fig. 6 from zebrafish larvae. S: singlet, d: doublet, t: triplet, m: multiplet, quin: quintet; dd: double doublet, bs: broad singlet, bm: broad multiplet, Chol: cholesterol, EPA: eicosapentaenoic acid, AA: arachidonic acid, DHA: docosahexaenoic acid, FA: fatty acids, PC: phosphatidylcholine, PLs: phospholipids, PUFA: polyunsaturated fatty acid. Table S3. Gene lists and classification of GO term proteolysis from transcriptomes of mice head. Table S4. Gene lists and classification of GO term proteolysis from transcriptomes of zebrafish larvae. Table S5. Gene lists of GO term arachidonic acid metabolism from transcriptomes of mice head. Table S6. Gene lists of GO term arachidonic acid metabolism from transcriptomes of published mice liver. Table S7. Gene lists of GO term arachidonic acid metabolism from transcriptomes of zebrafish larvae. Table S8. Gene signature sets of mice head, mice liver and zebrafish larvae in Fig. 8

Genes (57): ADAM19, ADAM8, ADGB, AEBP1, AGBL2, ATG4D, CAPN14, CAPN2, CAPN5, CAPN9, CAPNS1, CASP3, CELA1, CELA2A, CFD, CLPX, CPA2, CTRB1, CTRB2, CTRL, CTSD, CTSS, CTSV, ECE1, F10, F2RL1, HGF, HTRA1, HTRA2, LONRF1, LONRF2, LTA4H, MMP28, MMP9, MSMB, MYSM1, OTUD6B, PHEX, PRCP, PROZ, PRSS1, PRSS33, PRSS35, PRSS48, PSMB10, PSMB6, RNPEPL1, SENP8, SPG7, SRI, UCHL3, USP13, USP3, USP37, USP44, WFDC6, ZRANB1
Column: 13578_2021_642_MOESM1_ESM.docx-3-Human_homolog

Genes (21): CBR1, CBR3, CYP2C18, CYP2E1, CYP2U1, CYP4F12, CYP4F2, CYP4F8, EPHX2, GGT5, GPX1, GPX3, GPX7, HPGDS, PLA2G12B, PLA2G4A, PLA2G6, PTGES2, PTGES3, PTGS1, TBXAS1
Column: 13578_2021_642_MOESM1_ESM.docx-5-Human_gene_stable_ID

Genes (6): ALOX12, LTA4H, PLA2G4C, PTGES3, PTGIS, PTGS2
Column: 13578_2021_642_MOESM1_ESM.docx-6-Human_gene_stable_ID

Genes (24): ACSL1, ACSL3, ALOX12, ALOX15B, ALOX5AP, ANXA1, ANXA2, ANXA3, ANXA4, ANXA5, ANXA6, CYP2J2, DPEP1, LTA4H, LTC4S, MAP2K6, NFE2L2, PLA2G4A, PLA2G5, PNPLA3, PTGDS, PTGIS, PTGS2, S100A10
Column: 13578_2021_642_MOESM1_ESM.docx-7-Human_gene_name

Paper: PMC8265131
